Source: Rummagene, which extracts columns of genes from supplementary tables. Genes are given as human symbols even where the study used another organism, and not in the table's order.

Genes (10): ROCK1, IGF1R, RPS6KA3, NEK5, AKT1, MERTK, EGFR, MET, PTK2, SIK2
Column: oncotarget-07-42859.nxml--Unnamed_0
Caption: In vivo-specific hits were identified based on the following criteria: **1**  Common hits from the two in vivo screensAKT1EGFRmTORIGF1RMERTKMETNEK5FAKROCK1RSK2SIK2

Paper: PMC5189992
